Gene lists read by software from the paper's tables and supplementary files (Rummagene). Names were converted to human gene symbols, whatever the organism studied; row order is not kept.

Genes (9): SERPINB2, ATF3, RRAD, MMP10, HSPA6, RASD1, ANKRD1, CRYAB, GADD45B
Column: cddiscovery20176.nxml--Gene_symbol
Caption: in a statistically significant manner (P≤0.05). Approximately 10 genes were found to be upregulated (**Table 1**)  Microarray analysis revealed genes upregulated by 15 μM JS-K for 48 hHSPA6CRYABSERPINB2HSPA7RASD1ANKRD1ATF3RRADGADD45BMMP10

Paper: PMC5327503
